Source: Rummagene, which extracts columns of genes from supplementary tables. Genes are given as human symbols even where the study used another organism, and not in the table's order.

Genes (6): ACADSB, ASNS, ATP2C1, DPYD, GFUS, KCTD7
Column: mmc1.pdf-3-PPIP5K2

Paper: PMC10869265
